Source: Rummagene, which extracts columns of genes from supplementary tables. Genes are given as human symbols even where the study used another organism, and not in the table's order.

Genes (6): AQP9 CCR1 CD14 KLRC4 KLRD1 MS4A3
Column: 0066-782X-abc-121-2-e20230462.nxml-Tabela_2-Unnamed_0; 0066-782X-abc-121-2-e20230462.nxml-Table_2-Unnamed_0

Paper: PMC12094287
